Paper: PMC8120121
Gene lists read by software from the paper's tables and supplementary files (Rummagene). Names were converted to human gene symbols, whatever the organism studied; row order is not kept.

Column: cjh-42-04-308.nxml--基因
Caption: 先证者、母亲及外祖父（Ⅳ1、Ⅲ3、Ⅱ3）先后进行了与血液肿瘤疾病相关的137个基因热点区域的基因检测。三人均检测到了RUNX1（exon3: c.520delC:p.R174Efs*10, NM_001001890）的移码突变，并且先证者经口腔上皮细胞验证了该突变为胚系突变（图4）。除此之外，先证者（5岁，存在血小板减少）检测到BCOR（exon8:c.3556-3557ins8: p.Q1186Lfs*21, NM_017745）移码突变，母亲（27岁，MDS）检测到PTPN11（exon3：c.218C>T：p.T73I，NM_002834）、KRAS（exon2:c.38G>A:p.G13D, NM_033360）错义突变、SH2B3（exon2:c.161A>C:p.Q54P, NM_005475）错义突变。外祖父（60岁，无症状，血小板正常）检测到TET2（exon3:c.1064G>A:p.G355D, NM_001127208）错义突变（**表1**  先证者及两名家系成员二代测序结果RUNX1BOCRPTPN11KRASSH2B3TET2
Genes (5): KRAS PTPN11 RUNX1 SH2B3 TET2
